Paper: PMC10627786 (part 2 of 3)
Gene lists read by software from the paper's tables and supplementary files (Rummagene). Names were converted to human gene symbols, whatever the organism studied; row order is not kept.

Column: LSA-2023-02335_TableS1.xlsx-F_TEX2_N-PreyGene
Genes (890): AAAS ABCA3 ABCD3 ABCE1 ABCF2 ABR ACACA ACACB ACBD3 ACLY ACOT1 ACSL3 ACTA1 ACTR1A ACTR2 ADAR ADCY9 ADRM1 AFDN AHNAK AHSA1 AIMP1 AKAP11 AKAP12 AKAP8L ALDH18A1 ALDH1B1 ALDH3A2 ALG1 AMFR ANKHD1-EIF4EBP3 ANKLE2 ANKS1A ANXA2 AP2A2 AP2M1 AP3D1 AP3M1 AP3S1 ARAF ARCN1 ARF1 ARF4 ARF5 ARFGAP1 ARL1 ARL2 ASCC3 ASNS ATAD3A ATG2B ATL1 ATL2 ATP1A1 ATP2A2 ATP5F1A ATP5F1B ATP5F1C ATP6V1A ATP6V1F ATXN2L AURKB BAG2 BAG3 BAG5 BAG6 BAIAP2L1 BCAP31 BCCIP BCR BLVRA BNIP1 BRAP BUB1B BUB3 C19orf25 C1QBP C1orf198 C6orf120 CACYBP CAD CALM2 CAMK2D CAMLG CAMSAP1 CAND1 CANX CAPZA1 CAPZB CCDC47 CCT2 CCT3 CCT4 CCT5 CCT6A CCT7 CCT8 CD2AP CDC16 CDK1 CDK2 CDK5 CDKAL1 CDKN2A CEP170 CEP43 CFL1 CHMP2B CHMP4B CHMP5 CHMP7 CHORDC1 CIAO2B CIP2A CKAP4 CKAP5 CLCC1 CLINT1 CLK3 CLMN CLTC CLTCL1 CNIH4 CNOT1 CNP COMMD4 COPA COPB1 COPE COPG1 COPG2 CORO1B CORO1C COX17 CPSF3 CPSF6 CRK CRKL CRYBG3 CSDE1 CSE1L CSRP2 CSTF2T CSTPP1 CTPS1 CTSB CTTN CYFIP2 CYP51A1 DARS1 DBN1 DBNL DBT DCAF7 DCAKD DCTN1 DCTN2 DDOST DDRGK1 DDX17 DDX20 DDX21 DDX24 DDX39A DDX3X DDX5 DDX50 DDX54 DHCR7 DHFR DHX15 DHX29 DHX30 DHX9 DIAPH1 DICER1 DNAJA1 DNAJA2 DNAJA3 DNAJB11 DNAJB12 DNAJC11 DNAJC7 DNM2 DPM1 DPYSL2 DPYSL3 DPYSL5 DRG1 DSP DSTN DUT DVL1 DVL2 DVL3 DYNC1H1 DYNLL1 ECD EEF1A1 EEF1B2 EEF1D EEF1E1 EEF1G EEF2 EFHD2 EFTUD2 EHBP1 EIF2S1 EIF2S3 EIF3A EIF3B EIF3C EIF3CL EIF3D EIF3E EIF3F EIF3G EIF3H EIF3I EIF3L EIF3M EIF4A1 EIF4A2 EIF4A3 EIF4B EIF4E EIF4E2 EIF4G1 EIF4G2 EIF5 EIF5A ELAVL1 EMC1 EMC2 EMC3 EMD ENO1 EPB41 EPB41L2 EPB41L3 EPPK1 EPRS1 EPS15L1 ERC1 ERCC6L ERLIN1 ERLIN2 ESPL1 ESYT1 ESYT2 EXOC4 FAF2 FARSA FASN FBL FHL3 FHOD1 FKBP4 FKBP8 FLII FLNA FLNB FNDC3A FTSJ3 G3BP1 GAK GAPVD1 GART GCLM GCN1 GEMIN5 GFPT1 GIGYF2 GLUD1 GMPS GNAS GNL3 GOLGA3 GOPC GPAT3 GPAT4 GPX1 GRAMD1A GRIPAP1 GRWD1 GSPT1 GTPBP4 GUCY1B1 H1-10 H1-2 H1-4 H2AC19 H2AZ2 H2BC3 H2BC5 H3-3A H3C7 H4C11 HACD3 HACL2 HAUS1 HAUS2 HAUS3 HAUS4 HAUS5 HAUS6 HAUS7 HAUS8 HAX1 HDAC1 HDAC2 HDAC6 HDLBP HECTD1 HLA-A HLA-C HLCS HMOX2 HNRNPA1 HNRNPA2B1 HNRNPAB HNRNPC HNRNPF HNRNPH1 HNRNPK HNRNPL HNRNPM HNRNPU HOOK1 HOOK3 HPRT1 HSD17B10 HSD17B12 HSP90AA1 HSP90AB1 HSP90B1 HSPA1B HSPA2 HSPA4 HSPA4L HSPA5 HSPA6 HSPA8 HSPA9 HSPB1 HSPD1 HSPH1 HUWE1 IARS1 IARS2 IDH3B IFIT5 IFT74 IGF2BP1 IGF2BP3 ILF2 ILF3 INF2 IPO11 IQGAP2 IRAK1 IRS4 ITPR1 ITPR3 ITPRID2 ITSN1 JPH1 JPT1 JPT2 KARS1 KEAP1 KHDRBS1 KHSRP KIF11 KIF2A KIF5B KIFBP KLC1 KLC2 KPNA2 KPNB1 KRI1 KRT1 KRT10 KRT16 KRT18 KRT19 KRT8 KRT9 KTN1 LARP1 LARS1 LBR LEMD3 LIMD1 LMF2 LMNB1 LRBA LRCH4 LRRC49 LSG1 LTAP1 LTV1 LYPLA2 MACO1 MAD2L1 MAGED2 MAP1B MAP2K1 MAP2K2 MAP2K7 MAP4 MAP7D3 MAPRE2 MARS1 MAT2A MATR3 MCCC1 MCCC2 MCM3 MCM4 MCM5 MCM6 MCM7 MELK MIA3 MLF1 MLF2 MLH1 MMS19 MOSPD2 MRE11 MRTFB MRTO4 MSH2 MSH6 MTDH MTHFD1 MTR MTREX MXRA7 MYBBP1A MYH9 MYL6 NACA NAMPT NAP1L1 NAP1L4 NAT10 NBAS NBN NCAPD2 NCAPG NCAPH NCK1 NCLN NDC1 NDUFA10 NDUFA5 NFXL1 NONO NPEPPS NPM1 NRP1 NSDHL NSF NSFL1C NSUN2 NTPCR NUCLEOLIN NUDC NUMA1 NUP107 NUP133 NUP155 NUP188 NUP205 NUP214 NUP93 NUP98 OSBPL8 PA2G4 PABPC1 PABPC4 PAICS PALD1 PARK7 PC PCBP1 PCBP2 PCCA PCCB PCM1 PCNA PDAP1 PDCD2L PDCD6IP PDE3B PDLIM1 PDLIM5 PDRG1 PDZD8 PEG10 PELO PEX1 PEX14 PEX5 PFAS PFDN2 PFKL PFKM PFKP PFN2 PGAM5 PGRMC2 PHB1 PHB2 PHGDH PHLDB3 PIH1D1 PIK3C3 PKM PKMYT1 PLXNB2 POLR2A POLR2B POLR2C POLR2E PPA1 PPIA PPP1CA PPP1CB PPP1CC PPP1R15B PPP2R1A PPP2R2A PPP6C PPP6R3 PRDX1 PRDX2 PREB PRKAG1 PRKDC PRPF19 PRPF6 PRPF8 PRRC2C PRUNE1 PSMA2 PSMB2 PSMB5 PSMC1 PSMC2 PSMC3 PSMC4 PSMC5 PSMC6 PSMD1 PSMD11 PSMD13 PSMD14 PSMD2 PSMD3 PTBP1 PTPN1 PTPN23 QARS1 RAB10 RAB13 RAB14 RAB18 RAB1B RAB21 RAB3B RAB3GAP1 RAB3GAP2 RAB40C RAB6A RAB9A RACK1 RAD50 RAF1 RAI14 RAN RANBP1 RANBP2 RANBP3 RANGAP1 RAPGEF6 RARS1 RBBP4 RBBP7 RBM14 RCC2 RCN2 RDX REEP4 REEP5 RFC2 RFC3 RFLNB RGPD1 RHEB RHOA RHOT2 RINT1 RPAP3 RPL10 RPL10A RPL11 RPL12 RPL13 RPL13A RPL14 RPL15 RPL17 RPL18 RPL18A RPL19 RPL21 RPL22 RPL23 RPL23A RPL24 RPL26 RPL27 RPL27A RPL28 RPL29 RPL3 RPL30 RPL31 RPL32 RPL35A RPL36 RPL36A RPL37A RPL38 RPL4 RPL5 RPL6 RPL7 RPL7A RPL8 RPL9 RPLP0 RPLP1 RPLP2 RPN1 RPN2 RPS10-NUDT3 RPS11 RPS12 RPS13 RPS14 RPS15 RPS15A RPS16 RPS18 RPS2 RPS20 RPS23 RPS24 RPS26 RPS27 RPS27L RPS28 RPS29 RPS3 RPS3A RPS4X RPS6 RPS7 RPS8 RPS9 RPSA RTCB RTN1 RTN3 RTN4 RUVBL1 RUVBL2 SAMHD1 SCFD1 SCFD2 SEC22B SEC23A SEC23B SEC61A1 SEC63 SEPTIN11 SEPTIN2 SEPTIN7 SEPTIN8 SEPTIN9 SERBP1 SERPINH1 SF3A2 SF3B3 SFPQ SFXN1 SHMT1 SHTN1 SKA3 SLC16A1 SLC1A5 SLC25A1 SLC25A10 SLC25A11 SLC25A13 SLC25A3 SLC25A4 SLC25A5 SLC27A3 SLFN11 SLK SLMAP SMC1A SMC2 SMC3 SMC4 SMCR8 SMN2 SMPD4 SNAP29 SNAP47 SND1 SNRNP200 SNRNP40 SNRNP70 SNRPD1 SNRPF SNRPN SNX1 SNX19 SNX2 SNX9 SOAT1 SPAG9 SPART SPC24 SPTLC1 SQSTM1 SRP54 SRP68 SRPK1 SRPRA SRPRB SRSF1 SSR4 STAT1 STAT3 STAU1 STBD1 STIM1 STIM2 STIP1 STK26 STK38 STRAP STT3A STUB1 STX18 STX5 SUGT1 SULT1A1 SUMO1 SUN1 SURF4 SYAP1 TACC1 TAGLN2 TAOK2 TARDBP TBC1D15 TBK1 TCP1 TECR TELO2 TEX264 THEM6 TIMM23 TIMM50 TIPRL TJP1 TJP2 TLN1 TM9SF3 TMCC3 TMEM131 TMEM201 TMEM209 TMPO TNIK TNPO3 TNRC6B TOMM22 TOR1AIP1 TOR1AIP2 TP53 TP53BP2 TPGS1 TPR TRABD TRAP1 TRIM13 TRIM28 TRIM9 TRIP13 TRIP6 TTC1 TTC17 TTC28 TTF2 TTK TUBA1B TUBB TUBB2B TUBB3 TUBB4A TUBB4B TUBB6 TUBG1 TUBGCP3 TUFM TXN TXNL1 TYW1 UBA1 UBAC2 UBAP2L UBB UBE2I UBE2O UBXN4 UFL1 UNC45A UQCRC2 URI1 USE1 USP15 USP19 USP20 USP5 USP9X VANGL1 VAPA VAPB VARS1 VBP1 VCPIP1 VDAC1 VDAC2 VDAC3 VEZT VIM VMA12 VMA22 VRK2 WARS1 WASHC2C WDR11 WDR18 WDR41 WDR44 WDR6 WDR62 WIPI2 WWOX XPOT XRCC5 XRCC6 XRN1 YARS1 YBX1 YBX3 YKT6 YTHDC2 YTHDF2 YWHAB YWHAE YWHAG YWHAH YWHAQ YWHAZ ZC3HAV1 ZNF326 ZNG1E ZW10 ZYX

Column: LSA-2023-02335_TableS1.xlsx-G_SYNJ2BP_N-PreyGene
Genes (1235): AAAS AAR2 AASDHPPT ABCB10 ABCB7 ABCD3 ABCF1 ABCF2 ABLIM1 ABR ABTB3 ACACA ACACB ACBD3 ACBD5 ACLY ACOT1 ACSL4 ACTA1 ACTN4 ACTR1A ACTR2 ADAR ADNP ADRM1 AFDN AFG3L2 AGO2 AGTPBP1 AHI1 AHNAK AHSA1 AIFM1 AIMP1 AIMP2 AKAP1 AKAP12 AKAP8 AKAP8L ALDH18A1 ALDH3A2 ALMS1 ANAPC1 ANKHD1-EIF4EBP3 ANKLE2 ANKRD17 ANKRD28 ANKRD50 ANKS1A ANXA2 AP2B1 AP2M1 AP3B1 AP3M1 AP3S1 APBB1 APC ARCN1 ARF1 ARF4 ARF5 ARFGAP1 ARFGAP2 ARFGAP3 ARHGAP1 ARHGEF16 ARHGEF26 ARL1 ARL2 ARMC10 ARMCX2 ARMCX3 ARMCX4 ARPIN-AP3S2 ASCC3 ATAD1 ATAD3A ATAD3B ATG2B ATP1A1 ATP2A2 ATP2B1 ATP5F1A ATP5F1B ATP5F1C ATP5PB ATP5PD ATP5PF ATP5PO ATP6V1A ATPAF1 ATXN10 ATXN2 ATXN2L AURKB BAG2 BAG3 BAG5 BAX BCAS3 BCL2L13 BCLAF1 BCR BIN3 BMS1 BNIP3 BNIP3L BOP1 BRAP BRIX1 BRSK2 BSDC1 BTF3 BUB1B BUB3 C1QBP C1orf198 C9orf72 CAD CALD1 CALM2 CAMK2D CAMLG CAMSAP1 CAMSAP3 CAND1 CAPZA1 CAPZA2 CAPZB CATSPER4 CCDC25 CCDC43 CCDC47 CCT2 CCT3 CCT4 CCT5 CCT6A CCT7 CCT8 CD2AP CDC16 CDC23 CDC27 CDC37 CDCA3 CDK1 CDK11A CDK2 CDKN2A CENPV CEP170 CEP44 CEP55 CEP85 CETN2 CFL1 CHCHD3 CHD4 CHMP2B CHMP4B CHMP5 CHMP7 CHTOP CIAPIN1 CIP2A CISD1 CISD2 CIT CIZ1 CKAP2 CKAP4 CKAP5 CKB CLASP1 CLCC1 CLINT1 CLN6 CLNS1A CLPX CNN2 CNN3 COMMD8 COMTD1 COPA COPB1 COPG1 COPG2 COPS4 CORO1B CORO1C COX5A CPAP CPEB4 CPNE8 CPSF1 CPSF2 CPSF3 CRACD CRK CRKL CRYBG3 CSDE1 CSE1L CSNK1A1 CSNK2A1 CSRP2 CSTF2T CSTPP1 CTNNB1 CTNND1 CTPS1 CTTN CUL1 CYB5A CYB5B CYB5R1 CYB5R3 CYFIP1 CYFIP2 CYLD DARS1 DARS2 DBN1 DBNL DBT DCAF13 DCAF7 DCTN1 DCTN2 DDHD2 DDX1 DDX17 DDX18 DDX20 DDX21 DDX24 DDX27 DDX39A DDX3X DDX47 DDX5 DDX50 DDX54 DDX56 DDX6 DENND4C DEPDC1B DERL1 DHPS DHX15 DHX30 DHX9 DIABLO DIAPH1 DIP2B DIS3L DKC1 DNAJA1 DNAJA2 DNAJA3 DNAJC10 DNAJC11 DNAJC7 DNM1L DNMBP DNTTIP2 DOCK7 DOLPP1 DOP1B DPM1 DPYSL2 DPYSL3 DPYSL5 DSG2 DSP DST DSTN DTX3L DVL1 DVL2 DVL3 DYNC1H1 DYNLL1 EBNA1BP2 ECD ECH1 EEF1A1 EEF1B2 EEF1D EEF1E1 EEF1G EEF2 EFHD2 EFTUD2 EGLN1 EHBP1 EIF2S2 EIF2S3 EIF3A EIF3B EIF3CL EIF3D EIF3E EIF3F EIF3G EIF3H EIF3I EIF3L EIF3M EIF4A1 EIF4A3 EIF4B EIF4E EIF4E2 EIF4ENIF1 EIF4G1 EIF4G2 EIF4G3 EIF4H EIF5 EIF5A EIF6 ELAC2 ELAVL1 ELOB ELOC ELP4 ELP5 EMC1 EMC2 EMD ENO1 ENSA ENTR1 EPB41 EPB41L2 EPB41L3 EPHA2 EPPK1 EPRS1 EPS15 EPS15L1 ERAL1 ERC1 ERICH5 ERLIN1 ERLIN2 ESYT1 ESYT2 EVI5 EXD2 EXOC4 EZR FAF2 FAM114A2 FAM120A FAM91A1 FARSA FASN FASTKD5 FAU FBL FBXL4 FEM1B FHL3 FKBP8 FLNA FLNB FLOT1 FLOT2 FRAS1 FRMPD4 FTSJ3 FUNDC2 G3BP1 GAK GAPVD1 GART GCN1 GIGYF2 GK GLO1 GLUD1 GMPS GNAS GNB1 GNL2 GNL3 GOLGA3 GPAM GPATCH1 GPD2 GRID1 GRWD1 GTF3C5 GTPBP4 H1-10 H1-2 H1-4 H2AC1 H2AC19 H2AZ2 H2BC3 H2BC5 H3-3A H3C13 H4C11 HACD3 HACL2 HAUS1 HAUS4 HAUS5 HAUS6 HAUS7 HAUS8 HAX1 HBS1L HCFC1 HDAC2 HDLBP HEATR1 HELZ HERC1 HGS HK1 HK2 HLCS HNRNPA1 HNRNPA2B1 HNRNPA3 HNRNPAB HNRNPC HNRNPD HNRNPF HNRNPH1 HNRNPH2 HNRNPK HNRNPL HNRNPM HNRNPR HNRNPU HNRNPUL1 HSD17B10 HSD17B12 HSP90AA1 HSP90AB1 HSP90B1 HSPA1B HSPA4 HSPA4L HSPA5 HSPA6 HSPA8 HSPA9 HSPD1 HSPH1 HUWE1 IARS1 IARS2 IDI1 IFIT5 IFT74 IGF2BP1 IGF2BP3 ILF2 ILF3 IMMT INA INF2 INPP5F INTS7 IPO11 IPO5 IRAK1 IRS4 ITCH ITSN2 JPT1 JPT2 KARS1 KCMF1 KDM3B KEAP1 KHSRP KIAA1671 KIF11 KIF14 KIF16B KIF1B KIF23 KIF5A KIF5B KIF7 KLC1 KLC2 KPNA2 KPNA5 KPNB1 KRR1 KRT1 KRT10 KRT18 KRT19 KRT2 KRT8 KRT9 KTN1 LARP1 LARP4 LARS1 LBR LCP1 LDHB LETM1 LIMA1 LIMD1 LMNA LMNB1 LMNB2 LONP1 LPP LRBA LRPPRC LRRC40 LRRC49 LSG1 LSM12 LSM14A LSM8 LUC7L2 LUZP1 LYPLA2 LZTS2 MACO1 MAGED2 MAIP1 MAK16 MAOA MAP1B MAP3K7 MAP4 MAP4K4 MAP7D3 MAPRE1 MAPRE2 MARCKS MARCKSL1 MARS1 MAT2A MATR3 MAVS MB21D2 MCC MCCC1 MCCC2 MCL1 MCM3 MCM4 MCM5 MCM6 MCM7 MFF MFN1 MFN2 MIEF1 MIEF2 MIGA1 MIGA2 MKI67 MLX MPHOSPH10 MPHOSPH9 MRE11 MRI1 MRPL20 MRPL23 MRPL41 MRPS18B MRPS22 MRPS26 MRPS27 MRPS34 MRTFB MRTO4 MSH2 MSH6 MT-CO2 MTARC1 MTARC2 MTDH MTFR1 MTFR1L MTFR2 MTHFD1 MTHFD1L MTMR1 MTNAP1 MTREX MTX1 MTX2 MTX3 MYBBP1A MYH9 MYL12B MYL6 MYO19 MYO6 MYO9A NACA NAE1 NAMPT NAP1L1 NAP1L4 NAT10 NBN NBR1 NCAPD2 NCAPG NCAPH NCK1 NCKAP1 NDC1 NDUFA10 NDUFA5 NDUFA9 NDUFAF2 NDUFAF3 NDUFS2 NDUFS3 NDUFS8 NECAP2 NEFL NEK9 NIFK NIP7 NIPSNAP1 NIPSNAP2 NME1-NME2 NME3 NOC4L NOL11 NOL9 NOLC1 NONO NOP16 NOP2 NOP56 NOP58 NOPCHAP1 NPLOC4 NPM1 NRBF2 NRBP1 NSFL1C NSUN2 NT5C3A NUCLEOLIN NUDC NUDT5 NUFIP2 NUMA1 NUMBL NUP107 NUP133 NUP153 NUP155 NUP188 NUP205 NUP214 NUP50 NUP62 NUP85 NUP88 NUP93 NUP98 NXF1 OCIAD1 OFD1 OGT OLA1 OSBPL11 OSBPL9 OTULIN OXR1 PABPC1 PABPC4 PAICS PALD1 PALLD PALM2AKAP2 PAM16 PARK7 PARP9 PASK PC PCBP1 PCBP2 PCCA PCCB PCNA PDAP1 PDCD11 PDCD2L PDCD5 PDCD6IP PDCL PDLIM1 PDLIM3 PDLIM5 PDXDC1 PEAK1 PEG10 PES1 PEX1 PEX11B PEX14 PEX19 PEX3 PEX5 PEX6 PFKM PFKP PFN1 PFN2 PGAM5 PGRMC2 PGS1 PHACTR4 PHB1 PHB2 PHF6 PHGDH PI4KA PIGT PIGU PIK3C2A PIK3C3 PIK3R4 PIP4K2C PKM PKN2 PKP2 PKP4 PLD6 PLEKHA1 PLIN3 PML POLR2A POLR2E PPA1 PPAN-P2RY11 PPP1CA PPP1CB PPP1CC PPP1R12A PPP1R15B PPP1R2 PPP2CA PPP2R1A PPP2R2A PPP6C PPP6R1 PPP6R2 PPP6R3 PRDX1 PRDX2 PRDX3 PRDX6 PRKAA1 PRKACA PRKAG1 PRKAR2A PRKAR2B PRKCD PRKCH PRKCI PRKCQ PRKD3 PRKDC PRMT5 PRPF19 PRPF8 PRPSAP1 PRPSAP2 PRR11 PRRC2A PRRC2C PRUNE1 PSMA4 PSMC1 PSMC2 PSMC3 PSMC4 PSMC5 PSMC6 PSMD1 PSMD11 PSMD12 PSMD13 PSMD14 PSMD2 PSMD3 PSMD4 PSMD6 PTBP1 PTPN1 PTPN11 PUF60 PUM3 PWP2 PXN QARS1 R3HCC1L RAB11B RAB13 RAB18 RAB1B RAB21 RAB29 RAB34 RAB3B RAB3GAP2 RAB6A RAB7A RAB8A RABL6 RACK1 RAD50 RAE1 RAF1 RAN RANBP1 RANBP2 RANBP3 RANBP6 RANGAP1 RAPGEF6 RARS1 RASAL2 RBBP4 RBM14 RBM14-RBM4 RBM15 RBM28 RBM39 RBMX RCC2 RCL1 REPS1 RHEB RHOT1 RHOT2 RMDN2 RMDN3 RNASEH2A RNF213 ROCK2 RPF2 RPL10 RPL10A RPL11 RPL12 RPL13 RPL13A RPL14 RPL15 RPL17 RPL18 RPL18A RPL19 RPL21 RPL22 RPL23 RPL23A RPL24 RPL26 RPL27 RPL27A RPL28 RPL29 RPL3 RPL30 RPL31 RPL32 RPL34 RPL35A RPL36 RPL36A RPL38 RPL4 RPL5 RPL6 RPL7 RPL7A RPL7L1 RPL8 RPL9 RPLP0 RPLP1 RPLP2 RPN1 RPN2 RPS11 RPS12 RPS14 RPS15A RPS16 RPS17 RPS18 RPS2 RPS20 RPS23 RPS24 RPS26 RPS27 RPS3 RPS3A RPS4X RPS6 RPS6KA3 RPS7 RPS8 RPS9 RPSA RRBP1 RRM2 RRP1 RRP12 RRP15 RRP1B RRP9 RRS1 RSL1D1 RTCB RTKN RTN4 RTRAF RUVBL1 RUVBL2 SACK1B SAMM50 SAP30BP SAR1B SARM1 SBF1 SCYL1 SCYL2 SDCBP SEC16A SEC22B SEC23IP SEC61A1 SEMA4C SENP3 SEPTIN11 SEPTIN2 SEPTIN7 SEPTIN9 SERBP1 SERPINH1 SF3B2 SF3B3 SFPQ SH3GL1 SH3GLB2 SHB SHMT2 SIPA1L1 SIPA1L2 SIPA1L3 SKA2 SKA3 SKIC3 SKIC8 SKP1 SLC16A1 SLC1A3 SLC1A5 SLC25A1 SLC25A10 SLC25A11 SLC25A13 SLC25A3 SLC25A4 SLC25A46 SLC25A5 SLC25A6 SLC2A1 SLC4A7 SLC6A15 SLK SMAP1 SMC1A SMC2 SMC3 SMC4 SMCR8 SMG7 SMG9 SMIM12 SMN2 SNAP29 SNAP47 SNRNP200 SNRNP70 SNRPA SNRPA1 SNRPB2 SNRPD1 SNRPD3 SNRPF SNRPG SNRPN SNU13 SNX1 SNX2 SPAG5 SPAG9 SPART SPATA2 SPATA2L SPC24 SPECC1 SPIRE1 SQSTM1 SRGAP2 SRP14 SRP68 SRP72 SRPK1 SRPRA SRRM1 SRRM2 SRSF1 SRSF3 SRSF6 SRSF7 STAT1 STAT3 STAU1 STIM1 STK38 STMN1 STRAP STT3A STUB1 STX17 STX7 SUGP2 SUGT1 SURF4 SYAP1 SYBU SYF2 SYNCRIP SYNE1 SYNM TAB1 TAB2 TACC1 TAF7 TAGLN2 TANC1 TANC2 TARS1 TARS2 TBC1D15 TBC1D5 TBCB TBK1 TBL3 TCHP TCP1 TDRKH TDRP TECR TES THUMPD3 TIAM1 TIMM23 TIMM50 TIMMDC1 TIPRL TJP1 TJP2 TKT TLN1 TMEM135 TMEM160 TMEM165 TMEM209 TMEM263 TMEM33 TMEM97 TMOD3 TMPO TNIK TNIP1 TNRC6A TNRC6B TNRC6C TOMM20 TOMM22 TOMM40 TOMM70 TOP1 TOR1AIP1 TOX4 TP53 TP53BP2 TPD52L2 TPGS1 TPR TRABD TRAK1 TRAP1 TRAPPC3 TRIM25 TRIM4 TRIM9 TRIP13 TRMT10C TRMT11 TRMT112 TSC22D3 TSC22D4 TTC1 TTC27 TTC28 TTF2 TTK TUBA1A TUBA1B TUBA1C TUBB TUBB2A TUBB2B TUBB4A TUBB4B TUBB6 TUBG1 TUFM TXN U2AF1 UBA1 UBA2 UBAC2 UBAP2L UBB UBE2M UBL4A UBR4 UBXN4 UFD1 UNC45A UPRT UQCRC2 USP14 USP15 USP24 USP30 USP33 USP54 USP7 USP9X UTP14A UTP15 UTP18 UTP4 VANGL1 VANGL2 VAPA VAPB VARS1 VBP1 VCP VCPIP1 VDAC1 VDAC2 VDAC3 VIM VIPAS39 VMA22 VPS13A VPS13C VPS13D VPS33B VWA8 WARS1 WASHC2A WDR11 WDR12 WDR3 WDR36 WDR41 WDR43 WDR74 WDR75 WDR83 WIPI2 WNK1 WRNIP1 WWOX XIAP XPO5 XPOT XRCC5 XRCC6 XRN1 XRN2 YAP1 YARS1 YBX1 YBX3 YKT6 YME1L1 YTHDC2 YTHDF1 YTHDF2 YWHAB YWHAE YWHAG YWHAH YWHAQ YWHAZ ZBTB33 ZC3HAV1 ZCCHC8 ZFR ZNF318 ZNF598 ZNF622 ZNRD2 ZYX

Column: LSA-2023-02335_TableS1.xlsx-H_ER_BirA-PreyGene
Genes (2122): AAAS AAK1 AARS1 AASDH AASDHPPT AATF ABCA3 ABCC1 ABCD3 ABCE1 ABCF1 ABCF2 ABCF3 ABHD12 ABI1 ABLIM1 ABR ACACA ACACB ACBD3 ACBD4 ACBD5 ACIN1 ACLY ACOT2 ACOT7 ACSL1 ACSL3 ACSL4 ACTN4 ACTR10 ADAM17 ADAM9 ADAR ADCY9 ADD1 ADD3 ADGRL2 ADIPOR2 ADNP ADSL AFDN AFG2A AFG2B AFG3L2 AFTPH AGFG1 AGPAT1 AGPAT3 AGTPBP1 AHCTF1 AHCYL2 AHNAK AHSA1 AIF1L AIFM1 AKAP1 AKAP11 AKAP12 ALCAM ALDH18A1 ALDH3A2 ALDH9A1 ALG13 ALG5 ALG9 ANAPC4 ANK2 ANK3 ANKHD1 ANKHD1-EIF4EBP3 ANKLE2 ANKMY2 ANKRD11 ANKRD17 ANKRD28 ANKRD46 ANKS1A ANLN ANO10 ANO6 ANO8 ANP32E ANXA2 AP3B1 AP3D1 AP3S1 APBB1 APBB2 APC APOL2 APP ARCN1 ARF1 ARF4 ARF5 ARFGAP1 ARFGAP2 ARFGAP3 ARFGEF3 ARFIP1 ARHGAP1 ARHGAP12 ARHGAP21 ARHGAP35 ARHGDIA ARHGEF10 ARID1B ARID3B ARL13B ARL2 ARL3 ARL6IP5 ARMC10 ARMCX3 ARPIN-AP3S2 ASCC3 ASIC1 ASNS ASPH ASXL2 ATAD1 ATAD2 ATAD2B ATAD3A ATAD5 ATF6 ATG2A ATG2B ATG3 ATIC ATL1 ATL2 ATP13A1 ATP13A3 ATP1A1 ATP2A2 ATP2B1 ATP2B4 ATP2C1 ATP5F1A ATP5F1B ATP6AP1 ATP6AP2 ATP6V1A ATP6V1H ATP7A ATP7B ATP9A ATPAF1 ATRX ATXN2 ATXN2L AUP1 AURKB AVEN BAG2 BAG3 BAIAP2 BAIAP2L1 BASP1 BAZ1A BAZ1B BAZ2A BBS7 BBX BCAP29 BCAP31 BCAS3 BCCIP BCL2L13 BCL2L2-PABPN1 BCLAF1 BCOR BET1 BET1L BLTP3B BLVRA BMS1 BNIP1 BNIP3L BOD1L1 BPNT1 BRAP BRCA1 BRCA2 BRD2 BRD4 BRI3BP BRIP1 BRIX1 BRSK2 BSDC1 BSG BTN3A3 BUB1B C11orf58 C12orf57 C19orf25 C1orf198 C1orf35 C1orf52 C2CD2 C2CD2L C5orf15 C6orf47 C9orf78 CABLES1 CACTIN CACYBP CAD CALD1 CAMK1 CAMK4 CAMKK2 CAMLG CAMSAP1 CAND1 CANT1 CANX CAP1 CAPRIN1 CAPZA1 CAPZA2 CAPZB CARMIL1 CARMIL2 CASP8 CAST CAV1 CAVIN1 CBARP CBL CBS CBX2 CBX3 CBX5 CBX8 CC2D1A CCAR2 CCDC124 CCDC174 CCDC25 CCDC43 CCDC47 CCDC50 CCDC6 CCDC71L CCDC85C CCNB2 CCNK CCNT1 CCT2 CCT3 CCT4 CCT5 CCT6A CCT8 CD2AP CD2BP2 CDC123 CDC20 CDC23 CDC25C CDC37 CDC5L CDC73 CDCA2 CDCA3 CDCA8 CDIPT CDK1 CDK11A CDK12 CDK13 CDK16 CDK2 CDK5RAP3 CDKAL1 CDV3 CEBPZ CENPC CENPH CEP170 CEP43 CEP44 CEP55 CEPT1 CERS1 CERS2 CERS4 CERS5 CERS6 CFAP36 CFDP1 CFL1 CHAF1A CHAF1B CHAMP1 CHCHD3 CHD1 CHD4 CHD5 CHD7 CHD8 CHERP CHML CHMP2B CHMP4B CHMP5 CHMP7 CHORDC1 CHP1 CHPT1 CIAPIN1 CIC CIP2A CISD1 CISD2 CIZ1 CKAP2 CKAP4 CKAP5 CKB CLASP1 CLCC1 CLCN7 CLGN CLINT1 CLMN CLPTM1 CLPTM1L CLUH CMTR1 CNDP2 CNN2 CNN3 CNNM3 CNOT10 CNP CNST COASY COG1 COG2 COG3 COIL COPA COPB1 COPB2 COPG1 COPG2 COPZ1 CORO1B CORO1C CORO7-PAM16 CPD CPLX1 CPNE3 CPNE8 CPSF3 CPSF6 CRACD CRK CRKL CRTC1 CRYBG3 CSDE1 CSE1L CSNK1A1L CSRP2 CSTF2 CSTF2T CSTPP1 CTDSPL2 CTNNA1 CTNNAL1 CTNND1 CTPS1 CTTN CUEDC2 CUL4B CUX1 CWC15 CWC25 CXADR CYB5A CYB5B CYB5R1 CYB5R3 CYFIP1 CYP51A1 DACH1 DBN1 DBNL DCLK1 DCP1A DCP1B DCTN1 DCTN2 DDHD2 DDRGK1 DDX1 DDX10 DDX11 DDX17 DDX18 DDX21 DDX24 DDX27 DDX31 DDX39A DDX3X DDX41 DDX42 DDX46 DDX49 DDX5 DDX50 DDX51 DDX52 DDX54 DDX55 DDX56 DDX6 DEK DENND4B DENND4C DEPDC1B DGKE DHCR7 DHRS1 DHRS13 DHRS7 DHRS7B DHX15 DHX16 DHX29 DHX30 DHX38 DHX8 DHX9 DIAPH3 DICER1 DIDO1 DIP2A DIP2B DIS3 DKC1 DLD DLG1 DLGAP5 DMXL1 DNAAF2 DNAJB1 DNAJC1 DNAJC11 DNAJC14 DNAJC16 DNAJC7 DNAJC9 DNM1L DNM2 DNMT1 DNTTIP2 DOT1L DPY19L1 DPY19L3 DPYSL2 DPYSL3 DPYSL4 DRG1 DRG2 DSC2 DSC3 DSG2 DSP DST DUS2 DVL1 DVL2 DVL3 DYNC1H1 DYNC1LI2 E2F6 EBAG9 EBNA1BP2 EBP ECD ECHDC1 ECPAS EDC3 EDC4 EDF1 EEF1A1 EEF1A2 EEF1B2 EEF1E1 EEF1G EEF2 EFHD1 EFHD2 EFNB1 EFTUD2 EGLN1 EHBP1 EHD1 EI24 EIF2A EIF2AK2 EIF2AK3 EIF2B2 EIF2S1 EIF2S2 EIF3A EIF3CL EIF3D EIF3F EIF3G EIF3J EIF3K EIF4A1 EIF4A3 EIF4B EIF4ENIF1 EIF4G1 EIF4G2 EIF4G3 EIF4H EIF5 EIF5A EIF5B ELAC2 ELAVL1 ELF2 ELOA ELOC ELP1 ELP3 ELP4 EMC2 EMC7 EMC8 EMD EMG1 EML4 EMSY ENAH ENO1 ENSA ENTR1 EP400 EPB41 EPB41L2 EPB41L3 EPB41L5 EPHA2 EPHA7 EPRS1 EPS15 EPS15L1 ERBIN ERC1 ERCC6L ERGIC1 ERGIC3 ERICH1 ERN1 ESF1 ESS2 ESYT1 ESYT2 ETF1 ETFA ETFB EXD2 EXOC3 EXOC4 EXOSC10 EXOSC9 EZR FADS2 FAF2 FAM107B FAM114A2 FAM120A FAM135A FAM169A FAM177A1 FAM32A FAM50A FAM91A1 FANCI FARSA FARSB FASN FBL FBXL4 FBXO30 FCHO2 FDFT1 FEN1 FERMT2 FHL1 FHOD1 FIGNL1 FIP1L1 FKBP3 FKBP4 FKBP8 FLII FLNA FLNB FLOT2 FLVCR1 FMR1 FNBP4 FNDC3A FOXK1 FTSJ3 FUBP1 FUBP3 FUNDC2 FUS FXR1 FXR2 FZD3 G3BP1 GAB1 GABPA GAK GAPDH GAPVD1 GARRE1 GART GATAD2A GATAD2B GBA2 GCN1 GDI2 GEMIN5 GEN1 GGA3 GGCX GGT7 GIGYF2 GINM1 GJA1 GK GLE1 GLMN GLO1 GLUD1 GLYR1 GMPS GNAS GNG12 GNL2 GNL3 GNL3L GOLGA2 GOLGA3 GOLGA5 GOLGB1 GOLPH3L GOPC GORASP2 GOSR1 GOSR2 GPALPP1 GPAT3 GPAT4 GPATCH1 GPATCH11 GPATCH4 GPBP1L1 GPHRA GPI GPKOW GPN1 GPRIN1 GRAMD1A GRAMD1B GRAMD1C GRAMD4 GRIP1 GSDME GSE1 GSK3A GSPT1 GSTCD GTF2A1 GTF2B GTF2E2 GTF2F2 GTF2I GTF3C1 GTF3C4 GTF3C5 GTPBP4 GTSE1 H1-2 H1-3 H2AC1 H2AC19 H2AC8 H2AZ1 H2BC3 H2BC5 H3C7 H4C11 HACD1 HACD2 HACD3 HACL2 HARS1 HAT1 HAUS6 HBS1L HCFC1 HDAC2 HDAC5 HDDC2 HDGF HDGFL2 HDLBP HEATR1 HEATR5A HELLS HGS HIVEP1 HK1 HK2 HLA-A HLA-C HLCS HM13 HMGA1 HMGCR HMGXB4 HMOX2 HNRNPA0 HNRNPA1 HNRNPA2B1 HNRNPA3 HNRNPAB HNRNPC HNRNPD HNRNPF HNRNPH1 HNRNPH3 HNRNPK HNRNPL HNRNPM HNRNPR HNRNPU HNRNPUL1 HP1BP3 HSD17B10 HSD17B11 HSD17B12 HSDL2 HSP90AA1 HSP90AB1 HSP90B1 HSPA1B HSPA4 HSPA4L HSPA5 HSPA8 HSPA9 HSPD1 HSPH1 HUWE1 IBTK ICMT IDH1 IFIT5 IFNGR1 IFT27 IFT74 IGBP1 IGF2BP1 IGF2BP2 IGF2BP3 IGF2R IK IKBIP ILF3 ILKAP INA INCENP INF2 INPP5F INPPL1 INTS9 IP6K1 IPO7 IRAK1 IRF2BP2 IRS2 IRS4 ISG20L2 ITGA2 ITGB1 ITPR1 ITPR2 ITPR3 ITPRID2 ITPRIP JAG2 JAGN1 JMJD1C JMY JPH1 JPH3 JPT1 JPT2 JUN JUP KANK2 KATNA1 KCNJ8 KCNQ5 KDM2A KDM3A KDM3B KDSR KEAP1 KHSRP KIAA0586 KIAA1143 KIAA1191 KIAA1671 KIDINS220 KIF11 KIF15 KIF16B KIF18A KIF18B KIF1A KIF1B KIF20A KIF20B KIF22 KIF23 KIF2C KIF4A KIF5A KIF5B KIF5C KLC1 KLC2 KMT2A KMT2B KNL1 KNOP1 KNTC1 KPNA1 KPNA2 KPNB1 KRI1 KRT1 KRT10 KRT18 KRT19 KRT2 KRT8 KRT9 KTN1 L3MBTL3 LARP1 LARP1B LARP4 LARP4B LARS1 LAS1L LASP1 LBR LCP1 LDHA LDHB LEMD3 LENG8 LIFR LIG3 LIMA1 LIMD1 LIN54 LLGL1 LMAN1 LMCD1 LMF2 LMNA LMNB1 LMNB2 LMO7 LNPK LPCAT1 LPCAT2 LPCAT4 LPGAT1 LPP LRBA LRIF1 LRIG1 LRIG2 LRIG3 LRRC1 LRRC40 LRRC57 LRRC59 LRRFIP1 LSG1 LSM14A LSM14B LSR LTAP1 LTN1 LTV1 LUC7L3 LUZP1 LYPLA2 LYSMD3 LZTS2 MACF1 MACO1 MACROH2A1 MAGED2 MAGT1 MAP1B MAP4 MAP4K5 MAP7D1 MAP7D2 MAP7D3 MAPKAPK2 MAPRE1 MAPRE2 MAPT MARCKS MARCKSL1 MARK2 MARK3 MARS1 MASTL MATR3 MAVS MAZ MBD3 MBOAT2 MBOAT7 MCAM MCCC1 MCM10 MCM3 MCM4 MCM6 MCM7 MDC1 MEAK7 MECP2 MED1 MED27 MEPCE METTL13 METTL2B MFAP1 MFF MFHAS1 MFN2 MGA MIA2 MIA3 MIB1 MIB2 MICAL2 MICAL3 MICALL1 MIEF1 MIGA1 MIS18A MIS18BP1 MKI67 MLH1 MMGT1 MNAT1 MON2 MORC2 MOSPD2 MPHOSPH10 MPP1 MRE11 MRPL20 MRTFA MRTFB MSH2 MSH3 MSH6 MSTO1 MTA1 MTA2 MTARC1 MTARC2 MTDH MTFR1 MTFR1L MTFR2 MTHFD1 MTHFD1L MTMR14 MTMR6 MTNAP1 MTO1 MTR MTX2 MTX3 MUL1 MXRA7 MYBBP1A MYBL2 MYH9 MYO19 MYO1B MYO1E MYO6 MYSM1 N4BP1 NAA10 NACA NACC1 NAMPT NANP NAP1L1 NAP1L4 NASP NAT10 NBAS NBN NBR1 NCAPG NCAPH NCBP3 NCK1 NCK2 NCOA5 NCOA6 NCOA7 NCOR1 NDC1 NDRG1 NDRG3 NDUFAF2 NDUFAF4 NEBL NECTIN2 NEDD1 NEK9 NELFA NELFE NEMP1 NFATC1 NFIA NFKBIE NFRKB NFXL1 NHLRC2 NHSL1 NIBAN2 NKRF NME2 NMT1 NOC3L NOL11 NOL8 NOL9 NOLC1 NOM1 NOMO2 NONO NOP14 NOP2 NOP53 NOP56 NOP58 NOPCHAP1 NOTCH1 NOTCH2 NPAT NPEPPS NPLOC4 NPM1 NR2C1 NR2C2 NR3C1 NRBF2 NSD1 NSD2 NSD3 NSDHL NSF NSFL1C NSRP1 NSUN2 NUCKS1 NUCLEOLIN NUDC NUDT19 NUDT21 NUDT5 NUFIP2 NUMA1 NUMB NUMBL NUP107 NUP133 NUP153 NUP155 NUP160 NUP214 NUP35 NUP42 NUP50 NUP62 NUP88 NUP98 NUS1 NVL OCIAD1 OCLN OCRL ODR4 OFD1 OGA OGT OLA1 OPA1 ORC2 ORC3 ORMDL1 ORMDL2 OSBP OSBPL11 OSBPL2 OSBPL5 OSBPL6 OSBPL8 OSBPL9 OXR1 PA2G4 PABPC1 PABPC4 PACSIN2 PAICS PAK2 PAK4 PALD1 PALM2AKAP2 PALS1 PAN2 PANX1 PAPOLA PAPOLG PARD3 PARK7 PARP1 PARP16 PASK PATJ PATL1 PAXBP1 PBK PBXIP1 PC PCBP1 PCBP2 PCCA PCDH10 PCDH7 PCM1 PCMT1 PCNP PCYT1A PDAP1 PDCD11 PDCD4 PDCD5 PDCL PDE3B PDIA3 PDIA6 PDLIM1 PDLIM3 PDLIM5 PDS5A PDXDC1 PDZD8 PEG10 PES1 PEX1 PEX11B PEX13 PEX14 PEX19 PEX3 PFAS PFDN6 PFKL PFKM PFKP PFN1 PGAM1 PGAM5 PGRMC1 PGRMC2 PGS1 PHACTR4 PHAX PHB1 PHB2 PHC3 PHF10 PHF2 PHF3 PHF6 PHF8 PHGDH PHIP PI4KA PICALM PIGG PIGU PIGW PIH1D1 PIK3C2A PIK3C3 PIKFYVE PIP4K2C PKM PKMYT1 PKN2 PLD3 PLD6 PLEKHA1 PLEKHA5 PLEKHA8 PLIN3 PLK1 PLRG1 PLS1 PLS3 PLXNB2 PML PMS1 PNISR PNN PNPLA6 POGZ POLA1 POLD1 POLD3 POLDIP3 POLH POLR2A POLR2B POLR3A POLR3C POLR3D POM121 POM121C POR PPAN-P2RY11 PPIL2 PPIL4 PPIP5K2 PPM1G PPP1R10 PPP1R12A PPP1R13B PPP1R2 PPP1R9B PPP2R2A PPP2R5D PPP3CA PPP4R3A PPP6R3 PRAF2 PRCC PRDX1 PRDX2 PRDX3 PRDX6 PREB PRIM1 PRIM2 PRKAA1 PRKAA2 PRKAB1 PRKAR2A PRKAR2B PRKCD PRKCE PRKCH PRKCQ PRKDC PRKRA PRMT3 PRMT7 PRP4K PRPF3 PRPF31 PRPF40A PRPF8 PRR11 PRRC1 PRRC2A PRRC2B PRRC2C PRSS1 PRUNE1 PRXL2A PSD3 PSIP1 PSMC1 PSMC2 PSMC3 PSMC4 PSMC5 PSMD1 PSMD11 PSMD12 PSMD3 PSMD4 PSMD6 PSME3 PSPC1 PTBP1 PTBP2 PTDSS1 PTK2 PTK7 PTPN1 PTPN11 PTPN12 PTPN13 PTPN2 PTPN23 PTRH2 PUF60 PUM1 PUS1 PUS7 PXN PYGB PYM1 R3HCC1L R3HDM1 RAB10 RAB11B RAB11FIP1 RAB11FIP2 RAB12 RAB13 RAB18 RAB1A RAB1B RAB21 RAB23 RAB24 RAB27A RAB29 RAB33B RAB34 RAB3B RAB3GAP1 RAB3GAP2 RAB40C RAB6A RAB7A RAB8A RAB8B RABAC1 RABL3 RABL6 RAD18 RAD21 RADX RAE1 RAI14 RALY RAN RANBP1 RANBP2 RANBP3 RANGAP1 RAPGEF6 RAPH1 RARS1 RASGRP1 RASSF5 RAVER1 RBBP4 RBBP6 RBBP7 RBM10 RBM11 RBM17 RBM20 RBM25 RBM26 RBM27 RBM28 RBM33 RBM39 RBM5 RBM6 RBMXL1 RC3H2 RCC2 RDH11 RDX RECQL5 REEP1 REEP2 REEP3 REEP4 REEP5 REEP6 REPS1 RER1 RETREG1 RETREG2 RETSAT REXO4 RFC1 RFC4 RFLNB RFT1 RFX1 RFX5 RGPD6 RHBDD2 RHBDD3 RHEB RHOT2 RIC8A RIF1 RINT1 RIOK1 RIPK2 RMDN2 RMDN3 RMP64 RNF113A RNF169 RNPS1 RO60 ROR2 RP9 RPA1 RPAP3 RPL10 RPL11 RPL13 RPL14 RPL15 RPL17 RPL18 RPL18A RPL19 RPL21 RPL23 RPL23A RPL24 RPL27 RPL27A RPL29 RPL3 RPL4 RPL5 RPL6 RPL7A RPL8 RPL9 RPLP0 RPLP2 RPN1 RPN2 RPP30 RPRD2 RPS11 RPS14 RPS15A RPS2 RPS20 RPS23 RPS27 RPS28 RPS3 RPS3A RPS4X RPS6 RPS6KA1 RPS6KA3 RPS6KA5 RPS7 RPS8 RRBP1 RREB1 RRM2 RRP12 RRP15 RRP1B RRS1 RSBN1L RSF1 RSL1D1 RTCB RTF1 RTN1 RTN3 RTN4 RTRAF RUFY1 RUSF1 RUVBL1 RUVBL2 SACK1B SACM1L SAFB SAFB2 SAMD4B SAP130 SAP30BP SAR1A SAR1B SARAF SARNP SARS1 SART1 SART3 SBNO1 SC5D SCAF1 SCAF4 SCAMP1 SCAP SCARB1 SCARF2 SCD SCD5 SCFD1 SCFD2 SCIN SCML2 SCRIB SCYL1 SCYL2 SCYL3 SDCBP SDE2 SEC16A SEC22A SEC22B SEC23IP SEC24A SEC24B SEC24C SEC31A SEC61B SEC62 SEC63 SELENOS SEMA4C SEMA6A SENP1 SENP2 SENP3 SENP6 SEPTIN2 SEPTIN6 SEPTIN7 SEPTIN9 SERBP1 SET SF1 SF3A1 SF3B1 SF3B2 SF3B3 SFPQ SFSWAP SFT2D3 SFXN1 SGMS1 SGPL1 SH3D19 SH3GL1 SH3PXD2B SH3RF1 SHB SHC1 SHTN1 SIN3A SIN3B SIRT2 SIX4 SKA3 SKIC2 SLC11A2 SLC12A2 SLC12A4 SLC16A1 SLC1A1 SLC1A3 SLC1A5 SLC25A1 SLC25A13 SLC25A17 SLC25A3 SLC25A46 SLC25A5 SLC25A6 SLC26A2 SLC27A2 SLC27A4 SLC30A5 SLC30A6 SLC30A7 SLC30A9 SLC33A1 SLC35A2 SLC39A10 SLC39A14 SLC39A6 SLC3A2 SLC4A1AP SLC4A2 SLC4A7 SLC6A15 SLC6A8 SLC6A9 SLC75A1 SLC7A1 SLC7A5 SLC9A1 SLCO4A1 SLITRK5 SLK SLMAP SLU7 SLX9 SMAP1 SMAP2 SMARCA1 SMARCA5 SMARCE1 SMC1A SMC2 SMC4 SMCR8 SMG7 SMG9 SMIM12 SMIM19 SMNDC1 SMPD2 SMPD4 SNAP23 SNAP29 SNAP47 SNCA SND1 SNRNP200 SNRPA1 SNRPD2 SNRPD3 SNRPE SNW1 SNX1 SNX19 SNX2 SNX4 SNX5 SNX6 SNX9 SOAT1 SON SPAG5 SPAG9 SPART SPC24 SPCS1 SPCS2 SPDL1 SPEN SPTAN1 SPTLC1 SQLE SQSTM1 SRC SREBF2 SRFBP1 SRP54 SRP68 SRP72 SRPK1 SRPK2 SRPRA SRPRB SRRM1 SRRM2 SRSF11 SSB SSR1 SSR3 SSRP1 ST13 STAG2 STAM STAM2 STAT1 STAT2 STAT3 STAU1 STAU2 STBD1 STEAP3 STEEP1 STIM1 STIM2 STING1 STIP1 STK24 STK3 STK38 STK38L STK4 STMN1 STRAP STRN STRN3 STRN4 STT3A STT3B STUB1 STX10 STX18 STX5 STX7 STX8 STXBP3 STXBP4 SUB1 SUGP1 SUGP2 SUGT1 SUMO1 SUN1 SUN2 SUPT16H SUPT5H SUPT6H SURF4 SURF6 SV2A SVIL SWAP70 SYAP1 SYDE1 SYMPK SYNCRIP SYNE2 SYNE3 SYNJ1 SYNJ2 SYNRG TAB1 TACC1 TACC3 TADA3 TAF1 TAF15 TAF2 TAF3 TAF7 TAF9B TAGLN2 TANGO6 TAP1 TAPT1 TARDBP TARS1 TARS2 TASOR TBC1D10B TBC1D15 TBC1D20 TBC1D22B TBC1D4 TBCB TBCE TBCEL TBL2 TCERG1 TCF20 TCHP TCOF1 TCP1 TDRD3 TDRKH TDRP TECR TES TET1 TEX10 TEX2 TEX264 TEX9 TFAM TFAP2A TFCP2 TFDP1 TFEB TFIP11 TFRC THEM6 THOC2 THOC7 THOP1 THRAP3 THUMPD3 TIGAR TIMM50 TIMMDC1 TIPRL TJP1 TK1 TKT TLN1 TMCO1 TMED8 TMED9 TMEM109 TMEM120B TMEM131 TMEM131L TMEM135 TMEM161A TMEM165 TMEM201 TMEM209 TMEM214 TMEM230 TMEM237 TMEM245 TMEM263 TMEM38B TMEM43 TMEM87A TMEM9 TMEM9B TMF1 TMOD3 TMPO TMX1 TMX2 TMX3 TMX4 TNIK TNIP1 TNRC6B TOMM20 TOMM22 TOMM70 TOP1 TOP2A TOP2B TOR1AIP1 TOR1AIP2 TOX4 TP53 TP53BP1 TP53BP2 TP53I11 TPD52 TPD52L2 TPR TPX2 TRAM1 TRAP1 TRIM13 TRIM24 TRIM25 TRIM26 TRIM28 TRIM33 TRIM4 TRIM56 TRIM59 TRIM9 TRIP11 TRIP12 TRIP13 TRIP6 TRIQK TRIR TRPM4 TRPM7 TSC1 TSHZ3 TSNAX TSR1 TTC1 TTC28 TTF2 TTK TUBA1A TUBA1B TUBB TUBB2B TUBB4B TUBB6 TUBGCP2 TUFM TUT4 TWF1 TWF2 TXN TXNDC9 TXNL1 TYW1 U2SURP UBA1 UBA2 UBAC2 UBAP2 UBAP2L UBB UBE2J1 UBE2M UBE2O UBFD1 UBIAD1 UBL4A UBN2 UBP1 UBTF UBXN2A UBXN4 UBXN6 UBXN7 UBXN8 UCHL1 UFD1 UFL1 UGT8 UNC13B UNC45A UNC5B UNC5C UNG UNK UPF1 UPF3B UPRT URB2 USE1 USO1 USP10 USP14 USP15 USP16 USP19 USP20 USP28 USP30 USP33 USP36 USP47 USP48 USP5 USP7 USP8 USP9X UTP14A UTRN VAMP3 VAMP4 VAMP7 VANGL1 VANGL2 VAPA VAPB VARS1 VAT1 VBP1 VCL VCP VCPIP1 VDAC2 VDAC3 VEZT VIM VKORC1L1 VMA12 VMA22 VMP1 VPS13A VPS13C VPS13D VPS25 VPS45 VPS51 VPS72 VRK2 VRK3 VTI1B WAC WAPL WARS1 WASHC1 WASHC2A WASL WBP11 WBP4 WDR18 WDR36 WDR41 WDR43 WDR44 WDR62 WDR70 WFS1 WIPI2 WIZ WLS WRAP73 WRN WRNIP1 WWOX XAB2 XIAP XPC XPO1 XPO5 XRCC1 XRCC5 XRCC6 XRN1 XRN2 YARS1 YEATS2 YIF1A YIPF3 YIPF5 YJU2 YKT6 YLPM1 YTHDC2 YTHDF1 YTHDF2 YTHDF3 YWHAB YWHAQ YWHAZ YY1 YY1AP1 YY2 ZBTB10 ZBTB33 ZBTB35 ZBTB9 ZC3H11A ZC3H14 ZC3H15 ZC3H4 ZC3HAV1 ZCCHC8 ZDBF2 ZDHHC13 ZFP82 ZFPL1 ZFR ZFYVE16 ZFYVE27 ZHX3 ZKSCAN4 ZMAT2 ZMPSTE24 ZMYM1 ZMYM2 ZMYND8 ZNF148 ZNF257 ZNF273 ZNF280C ZNF281 ZNF318 ZNF326 ZNF362 ZNF384 ZNF451 ZNF507 ZNF512 ZNF512B ZNF516 ZNF536 ZNF598 ZNF622 ZNF638 ZNF644 ZNF680 ZNF687 ZNF708 ZNF711 ZNF780A ZNF91 ZNF92 ZRANB2 ZSCAN21 ZW10 ZYX
